Paper: PMC4721963
Gene lists read by software from the paper's tables and supplementary files (Rummagene). Names were converted to human gene symbols, whatever the organism studied; row order is not kept.

Column: elife-07539-supp1.xlsx-ESC-Symbol
Caption: identified 140 proteins in ESC, 110 proteins in 293T, and 128 in HL60 cells (**Supplementary file 1**)  DDB1 interacting proteins in ESC, 293T, and HL60 cells.Mass spectrometry results for DDB1 interacting proteins in 3 different cell types, ESC, 293T, and HL60. Columns A) accession number either swiss-prot or ncbi; B) protein molecular weight; C) Gene Symbol; D) Gene name; E) # of peptides in control; and F) # of proteins in DDB1.DOI: http://dx.doi.org/10.7554/eLife.07539.013
Genes (135): ABCE1, ACLY, AMBRA1, ANKFY1, ARF1, ARHGEF10, ASS1, ATP2A2, ATXN2L, BUB3, CHERP, COP1, COPA, COPG1, COPS2, COPS4, COPS6, CRYAB, CTBP2, CTH, CUL4A, CUL4B, DARS1, DCAF1, DCAF11, DCAF15, DCAF4, DCAF8, DDA1, DDB1, DDX39A, DDX39B, DLD, DNAJA1, DNAJA2, EIF2B4, EIF2S1, EIF2S2, EIF3A, EIF3B, ELAVL1, ELP3, FAR1, FARSA, FLII, HADHA, HDAC6, HNRNPH3, HNRNPU, HSPA4, HSPB1, HSPH1, IDH3B, IPO8, IVNS1ABP, L1TD1, LARS1, LDHA, MAP1B, MCM3, MCM5, MCM7, MTHFD1, MTHFD1L, MYBBP1A, MYO1B, NCAPD2, NR0B1, OGDHL, PA2G4, PCCA, PCCB, PDHA1, PDHB, PDHX, PGK1, PHF5A, PIP4P1, PISD, POLR1C, POLR2B, POU5F1, PPARA, PRPF19, PRPF40A, PRPS1, PRPSAP2, PSMA1, PSMA3, PSMA6, PSMB1, PSMB3, PSMB4, PSMB5, PSMC1, PSMC3, PSMC4, PSMC5, PSMC6, PSMD1, PSMD11, PSMD2, PSMD3, RACK1, RARS1, RBMS1, RFC1, RPA1, RUVBL1, RUVBL2, SF3B2, SF3B4, SF3B6, SMU1, SNRNP200, SNRPA1, SRRT, TARDBP, TECR, TKT, TMOD3, TOP2A, TOR1AIP2, TRA2A, TRIM71, TRPC4AP, TSG101, TUBA4A, TUBB2B, TUBB4B, TYW1, U2SURP, VDAC1, WDTC1, ZBTB39

Column: elife-07539-supp1.xlsx-293T-Symbol
Genes (108): ACLY, AIFM1, ATP1A1, BAG6, BRCC3, BSG, CCAR2, CDK1, CHERP, COPB2, COPS4, COPS6, CUL4A, CUL4B, DBT, DCAF1, DCTN1, DDA1, DDB1, DHCR7, DLD, DLST, DNAJA1, DNAJB6, DNAJC7, DRG1, DTL, EIF2S3, EIF3B, EIF4G1, FAF2, FARSA, GCN1, GET4, GNAS, GPS1, HAX1, HECTD1, HLA-C, HOOK1, HOOK3, HSPB1, HSPH1, HUWE1, KPRP, MAGED1, MAGED2, MTR, NAP1L4, NRBP1, OGDH, OGT, PDHA1, POLR1C, POLR2B, PRPF19, PSMA1, PSMA2, PSMA3, PSMA4, PSMA5, PSMA6, PSMA7, PSMB1, PSMB2, PSMB3, PSMB4, PSMB5, PSMB7, PSMC1, PSMC2, PSMC3, PSMC4, PSMC5, PSMC6, PSMD1, PSMD11, PSMD12, PSMD13, PSMD14, PSMD2, PSMD3, PSMD4, PSMD6, PSMD7, PSMD8, RNF126, RRM1, SF3A3, SF3B6, SLC16A1, SLC25A11, SLC25A13, SLC25A22, SLC3A2, SMC1A, SMC3, SMC4, SQSTM1, SSR4, TARS1, TMBIM6, TMEM33, TSC2, TTF2, U2AF1L4, U2SURP, UBL4A

Column: elife-07539-supp1.xlsx-HL60-Symbol
Genes (334): AARS1, ACAP2, ACO1, ACO2, ACOT7, ACTN1, ACTN4, ACTR3, ADA2, ADI1, ADSL, AHSA1, ALDH18A1, ALDH1B1, AMPD2, ANKFY1, ANKRD44, ANPEP, ANXA6, AP2B1, APEH, ARAP1, ARF3, ARF4, ARPC1B, ARPC2, ARPC4, ARPC5, ARPC5L, ASH2L, ATG7, ATIC, ATP1A1, ATP6V1B2, ATP6V1C1, BANF1, BTK, CAB39, CAMK2D, CANX, CAPN2, CARM1, CARS1, CCAR2, CCDC22, CCDC88A, CD2AP, CDC5L, CES1, CHD4, CHI3L1, CIAO2B, CKAP4, CLIC1, CNBP, COMMD1, COMMD7, COMMD9, COPA, COPB2, CPSF3, CPSF6, CSNK2A1, CSTF1, CTPS1, CUL1, CUL4A, CUL4B, CYCS, DARS2, DCAF7, DCTN1, DCTN5, DCTPP1, DDB1, DDT, DDX1, DEK, DIAPH1, DNPEP, DNTTIP1, DOCK10, DOK2, DPP3, DPP7, DPYSL2, DRG1, DYNC1I2, EEA1, EEF1E1, EFHD2, EIF2B3, EIF2B5, EIF2S2, EIF3B, EIF5A, EIF5B, ELAVL1, ELMO1, ELOB, ELP3, EPS15L1, ERAP1, ERO1A, ERP29, ETFB, EVL, EZR, FH, FKBP4, FLG2, FLII, FLNC, FUBP1, GAA, GALK1, GANAB, GATAD2B, GBE1, GCN1, GDI1, GDI2, GEMIN5, GET3, GFM1, GLB1, GLG1, GLO1, GMPS, GPX1, GSN, GSPT1, GSTP1, GUSB, HAT1, HCFC1, HDAC2, HDGF, HEXA, HEXB, HIBADH, HK1, HK2, HLA-B, HMGCL, HNRNPUL1, HRNR, HSPA4, IARS1, IARS2, IDH2, IDH3B, IGF2BP3, IL18, ILF2, ILF3, ILKAP, INPP5D, IPO7, IQGAP1, IQGAP2, IRF2BP2, ITGA4, KCNAB2, KDM1A, KHDRBS1, LARS1, LCP1, LETM1, LGALS9, LMNA, LMNB2, LONP1, LRRFIP1, LSM4, LYPLA1, MAD1L1, MAGOH, MAP3K7, MCMBP, ME2, MOGS, MRPL13, MRPL43, MRPL53, MRPS22, MRPS25, MSN, MTA3, NAA50, NARS1, NCBP1, NCKAP1L, NEK9, NOLC1, NPEPPS, NRBP1, NSDHL, NUDC, NUMA1, NUP214, NUP93, NUP98, OARD1, OLA1, OSBP, OXSR1, P3H1, P4HA1, PAFAH1B1, PAFAH1B3, PANK4, PCK2, PCNA, PDCD6, PDCD6IP, PDHA1, PDIA6, PDK1, PDS5A, PHGDH, PIP4K2B, PLCG2, PLS3, PM20D2, PNPT1, POLR1B, POLR1C, PPIB, PPIF, PPM1B, PPM1G, PPP2R1A, PPP3R1, PRDX6, PRKCB, PRKCSH, PRPS1, PSIP1, PSMB1, PSMB5, PSMD11, PSMD12, PSMD6, PSME1, PSME2, PUF60, RAB10, RAB27A, RAC1, RAD21, RAD23B, RAD50, RANBP2, RAP1A, RB1CC1, RBBP4, RCC2, RCL1, RDX, RENBP, RNASET2, RPA2, RPA3, RPL10A, RPL35A, SCYL2, SDHA, SEC23A, SEC23B, SEC23IP, SEC31A, SEH1L, SEPHS1, SERPINB1, SERPINB2, SERPINB6, SMARCA2, SMARCA4, SMARCC2, SND1, SNRPE, SNX2, SORL1, SPAG9, SRRT, STAG2, STIP1, STK24, TAGLN2, TALDO1, TARS1, TARS2, TIAL1, TKT, TLK1, TLN1, TNPO1, TOP2B, TPM4, TPP2, TPR, TRAPPC3, TRMT10C, TSNAX, TTC1, UBA1, UBE2L3, UBE2L6, UBE2V2, UCHL5, UGGT1, UGP2, UPF1, UQCRC2, USP15, USP39, USP5, USP7, UTRN, VAPA, VCL, VPS13C, VPS35, VPS4B, WARS1, WASF2, WDR1, WDR11, XPO1, YEATS4, YTHDF2, YWHAB, YWHAG
